Source: Rummagene, which extracts columns of genes from supplementary tables. Genes are given as human symbols even where the study used another organism, and not in the table's order.

Genes (55): ADIRF ADORA2B AGR2 APOBEC3B APOLD1 ASCL2 BSPRY BUB1B C19orf33 CAPN9 CCNB1 CD24 CDC42EP5 CDC6 CDKN3 CENPK CLDN3 CMC1 DLGAP5 DTL E2F8 FAM221A FGFBP1 FUT4 GALNT7 GMDS GPR160 HES6 HLTF HSPB1 KIF11 KIF14 LGALS4 MANEAL MCM2 MND1 NAT1 NR3C2 PGAP4 PLA2G12B PPARG PRIM1 PRR15 PRR15L RFC5 SCGB2A1 SLC35A3 SPIN4 STIL STXBP6 TFF3 TNFRSF11B TTK VRK1 ZWINT
Column: tpj201691x1.docx-0-Gene_Symbol; tpj201691x1.docx-1-Gene_Symbol
Caption: Click here for additional data file

Paper: PMC5817391
